Paper: PMC2689843
Gene lists read by software from the paper's tables and supplementary files (Rummagene). Names were converted to human gene symbols, whatever the organism studied; row order is not kept.

Column: v1.xml-Table_4-Genotype
Genes (5): SLC6A3, SMN1, COMT, EEF1A2, IFNG
